Paper: PMC12652481
Source: Rummagene, which extracts columns of genes from supplementary tables. Genes are given as human symbols even where the study used another organism, and not in the table's order.

Column: genes-16-01320.nxml-Table_3-S_N
Genes (14): BBS9, C12orf57, C2, C3, C4A, C5, C6, C7, C9, NUCLEOLIN, PLAC8, POLR3H, SUPT20H, TBL1XR1
